Gene lists read by software from the paper's tables and supplementary files (Rummagene). Names were converted to human gene symbols, whatever the organism studied; row order is not kept.

Genes (134): ACAT2, AKR1C2, AKR1C4, ALPK2, AMACR, ANGPTL4, ANKRD37, APLP2, BEX1, BLCAP, BLZF1, BSG, C1orf116, CASP3, CCDC92, CCN2, CD55, CDS2, CEMIP, CENPV, CRHR2, CTSZ, CXorf38, CYB5R2, CYP27A1, DBNDD1, DCAF8L2, DCTD, DHX29, DNAJB6, DOCK2, EGFLAM, EIF5, EPB41L2, EYA1, FAM184A, FAM222B, FBXO21, FST, FSTL1, GABRE, GADD45A, GAGE12G, GAGE12H, GAGE12I, GAGE12J, GAGE4, GAGE5, GRB7, GSDMB, HBE1, HILPDA, HSPBP1, HSPE1, HTRA1, HYOU1, IGFBP3, IGFBP5, INHA, INTS5, ITCH, JUN, KRT81, LAMP2, LIMCH1, LPCAT4, LZTS1, MAMLD1, MBTPS1, MDK, MEIS2, MGP, MINDY1, MLEC, MSLN, NCK2, NDRG1, NDRG3, NDRG4, NKTR, NPLOC4, NUDT21, OAZ2, OLFML2A, OTUD5, PAGE2, PAGE2B, PAK2, PIGO, PLPP6, PLPPR2, PTK2, PXDN, RBM3, ROPN1, ROPN1B, SAXO6, SDS, SERP1, SLC16A4, SLC1A4, SLC38A2, SLC39A14, SLC4A7, SMARCA2, SNRPE, SOBP, SORCS1, SPRY4, ST8SIA5, STC1, STX19, SUPT20H, SUPT4H1, SURF4, TAF15, TAFA2, TBC1D4, TBL1XR1, TGFA, TIMP3, TMEM158, TMPRSS15, TTPAL, TUBB2B, TUBE1, TXNIP, URGCP, VASN, VCX, VCX3A, VCX3B, WAC, ZFC3H1
Column: pone.0183689.s002.xlsx-diff-SYMBOL
Caption: knockdown of CD147, transcriptome analysis showed at least 67 up-regulated genes and 115 down-regulated genes(**S2 Table**)  The mRNAs of CD147 gene knockdown or not in A375 cells by microarray meta-analysis.(XLSX)  Click here for additional data file

Genes (130): ACAT2, AKR1C2, AKR1C4, ALPK2, AMACR, ANGPTL4, ANKRD37, APLP2, BEX1, BLCAP, BLZF1, BSG, CASP3, CCDC92, CCN2, CD55, CDS2, CEMIP, CENPV, CRHR2, CTSZ, CYB5R2, CYP27A1, DBNDD1, DCAF8L2, DCTD, DHX29, DNAJB6, DOCK2, EGFLAM, EIF5, EPB41L2, EYA1, FAM184A, FBXO21, FST, FSTL1, GABRE, GADD45A, GAGE12G, GAGE12H, GAGE12I, GAGE12J, GAGE4, GAGE5, GRB7, GSDMB, HBE1, HSPBP1, HSPE1, HTRA1, HYOU1, IGFBP3, IGFBP5, INHA, INTS5, ITCH, JUN, KRT81, LAMP2, LIMCH1, LPCAT4, LZTS1, MAMLD1, MBTPS1, MDK, MEIS2, MGP, MINDY1, MLEC, MSLN, NCK2, NDRG1, NDRG3, NDRG4, NKTR, NPLOC4, NUDT21, OAZ2, OLFML2A, OTUD5, PAGE2, PAGE2B, PAK2, PIGO, PLPP6, PLPPR2, PTK2, PXDN, RBM3, ROPN1, ROPN1B, SAXO6, SDS, SERP1, SLC16A4, SLC1A4, SLC38A2, SLC39A14, SLC4A7, SMARCA2, SNRPE, SOBP, SORCS1, SPRY4, ST8SIA5, STC1, STX19, SUPT20H, SUPT4H1, SURF4, TAF15, TAFA2, TBC1D4, TBL1XR1, TGFA, TIMP3, TMEM158, TMPRSS15, TTPAL, TUBB2B, TUBE1, TXNIP, URGCP, VASN, VCX, VCX3A, VCX3B, WAC, ZFC3H1
Column: pone.0183689.s002.xlsx-diff-ILMN_GENE; pone.0183689.s002.xlsx-diff-TargetID

Genes (15): CTSA, CTSB, CTSC, CTSD, CTSE, CTSF, CTSG, CTSH, CTSK, CTSL, CTSO, CTSS, CTSV, CTSW, CTSZ
Column: pone.0183689.s002.xlsx-Cathepsin-SYMBOL; pone.0183689.s002.xlsx-Cathepsin-ILMN_GENE; pone.0183689.s002.xlsx-Cathepsin-TargetID

Genes (27): GAGE1, GAGE10, GAGE12B, GAGE12C, GAGE12D, GAGE12E, GAGE12F, GAGE12G, GAGE12H, GAGE12I, GAGE12J, GAGE2A, GAGE2B, GAGE2C, GAGE2E, GAGE4, GAGE5, GAGE6, GAGE7, GAGE8, PAGE1, PAGE2, PAGE2B, PAGE3, PAGE4, PAGE5, ROPN1
Column: pone.0183689.s002.xlsx-GAGE-SYMBOL; pone.0183689.s002.xlsx-GAGE-ILMN_GENE; pone.0183689.s002.xlsx-GAGE-TargetID

Genes (41): DNAJB1, DNAJB11, DNAJB12, DNAJB13, DNAJB14, DNAJB2, DNAJB4, DNAJB5, DNAJB6, DNAJB7, DNAJB8, DNAJB9, DNAJC1, DNAJC10, DNAJC11, DNAJC12, DNAJC13, DNAJC14, DNAJC15, DNAJC16, DNAJC17, DNAJC18, DNAJC19, DNAJC2, DNAJC21, DNAJC22, DNAJC24, DNAJC25, DNAJC25-GNG10, DNAJC27, DNAJC28, DNAJC3, DNAJC30, DNAJC4, DNAJC5, DNAJC5B, DNAJC5G, DNAJC6, DNAJC7, DNAJC8, DNAJC9
Column: pone.0183689.s002.xlsx-DNAJ-SYMBOL; pone.0183689.s002.xlsx-DNAJ-ILMN_GENE; pone.0183689.s002.xlsx-DNAJ-TargetID

Genes (8): IGFBP1, IGFBP2, IGFBP3, IGFBP4, IGFBP5, IGFBP6, IGFBP7, IGFBPL1
Column: pone.0183689.s002.xlsx-IGFBP-SYMBOL; pone.0183689.s002.xlsx-IGFBP-ILMN_GENE; pone.0183689.s002.xlsx-IGFBP-TargetID

Genes (58): KRI1, KRIT1, KRR1, KRT1, KRT10, KRT12, KRT13, KRT14, KRT15, KRT16, KRT17, KRT18, KRT19, KRT2, KRT20, KRT222, KRT23, KRT24, KRT25, KRT26, KRT27, KRT28, KRT3, KRT31, KRT32, KRT33A, KRT33B, KRT34, KRT35, KRT36, KRT37, KRT38, KRT39, KRT4, KRT40, KRT5, KRT6A, KRT6B, KRT6C, KRT7, KRT71, KRT72, KRT73, KRT74, KRT75, KRT76, KRT77, KRT78, KRT79, KRT8, KRT80, KRT81, KRT82, KRT83, KRT84, KRT85, KRT86, KRT9
Column: pone.0183689.s002.xlsx-KRT-SYMBOL; pone.0183689.s002.xlsx-KRT-ILMN_GENE; pone.0183689.s002.xlsx-KRT-TargetID

Genes (347): NHERF1, NHERF2, SLC10A1, SLC10A2, SLC10A3, SLC10A4, SLC10A5, SLC10A6, SLC10A7, SLC11A1, SLC11A2, SLC12A1, SLC12A2, SLC12A3, SLC12A4, SLC12A5, SLC12A6, SLC12A7, SLC12A8, SLC12A9, SLC13A1, SLC13A2, SLC13A3, SLC13A4, SLC13A5, SLC14A1, SLC14A2, SLC15A1, SLC15A2, SLC15A3, SLC15A4, SLC16A1, SLC16A10, SLC16A11, SLC16A12, SLC16A13, SLC16A14, SLC16A2, SLC16A3, SLC16A4, SLC16A5, SLC16A6, SLC16A7, SLC16A8, SLC16A9, SLC17A1, SLC17A2, SLC17A3, SLC17A4, SLC17A5, SLC17A6, SLC17A7, SLC17A8, SLC17A9, SLC18A1, SLC18A2, SLC18A3, SLC19A1, SLC19A2, SLC19A3, SLC1A1, SLC1A2, SLC1A3, SLC1A4, SLC1A5, SLC1A6, SLC1A7, SLC20A1, SLC20A2, SLC22A1, SLC22A10, SLC22A11, SLC22A12, SLC22A13, SLC22A14, SLC22A15, SLC22A16, SLC22A17, SLC22A2, SLC22A23, SLC22A24, SLC22A25, SLC22A3, SLC22A4, SLC22A5, SLC22A6, SLC22A7, SLC22A8, SLC22A9, SLC23A1, SLC23A2, SLC23A3, SLC24A1, SLC24A2, SLC24A3, SLC24A4, SLC24A5, SLC25A1, SLC25A10, SLC25A11, SLC25A12, SLC25A13, SLC25A14, SLC25A15, SLC25A16, SLC25A17, SLC25A18, SLC25A19, SLC25A2, SLC25A20, SLC25A21, SLC25A22, SLC25A23, SLC25A24, SLC25A25, SLC25A26, SLC25A27, SLC25A28, SLC25A29, SLC25A3, SLC25A30, SLC25A31, SLC25A32, SLC25A33, SLC25A34, SLC25A35, SLC25A36, SLC25A37, SLC25A38, SLC25A39, SLC25A4, SLC25A40, SLC25A41, SLC25A42, SLC25A43, SLC25A44, SLC25A45, SLC25A46, SLC25A5, SLC25A6, SLC26A1, SLC26A11, SLC26A2, SLC26A3, SLC26A4, SLC26A5, SLC26A6, SLC26A7, SLC26A8, SLC26A9, SLC27A1, SLC27A2, SLC27A3, SLC27A4, SLC27A5, SLC27A6, SLC28A1, SLC28A2, SLC28A3, SLC29A1, SLC29A2, SLC29A3, SLC29A4, SLC2A1, SLC2A10, SLC2A11, SLC2A12, SLC2A13, SLC2A14, SLC2A2, SLC2A3, SLC2A4, SLC2A4RG, SLC2A5, SLC2A6, SLC2A7, SLC2A8, SLC2A9, SLC30A1, SLC30A10, SLC30A2, SLC30A3, SLC30A4, SLC30A5, SLC30A6, SLC30A7, SLC30A8, SLC30A9, SLC31A1, SLC31A2, SLC32A1, SLC33A1, SLC34A1, SLC34A2, SLC34A3, SLC35A1, SLC35A2, SLC35A3, SLC35A4, SLC35A5, SLC35B1, SLC35B2, SLC35B3, SLC35B4, SLC35C1, SLC35D1, SLC35D2, SLC35D3, SLC35E1, SLC35E2B, SLC35E3, SLC35E4, SLC35F1, SLC35F2, SLC35F3, SLC35F4, SLC35F5, SLC35H1, SLC36A1, SLC36A2, SLC36A3, SLC36A4, SLC37A1, SLC37A2, SLC37A3, SLC37A4, SLC38A1, SLC38A10, SLC38A11, SLC38A2, SLC38A3, SLC38A4, SLC38A5, SLC38A6, SLC38A7, SLC38A8, SLC38A9, SLC39A1, SLC39A10, SLC39A11, SLC39A12, SLC39A13, SLC39A14, SLC39A2, SLC39A3, SLC39A4, SLC39A5, SLC39A6, SLC39A7, SLC39A8, SLC39A9, SLC3A1, SLC3A2, SLC40A1, SLC41A1, SLC41A2, SLC41A3, SLC43A1, SLC43A2, SLC43A3, SLC44A1, SLC44A2, SLC44A3, SLC44A4, SLC44A5, SLC45A1, SLC45A2, SLC45A3, SLC45A4, SLC46A1, SLC46A2, SLC46A3, SLC47A1, SLC47A2, SLC48A1, SLC4A1, SLC4A10, SLC4A11, SLC4A1AP, SLC4A2, SLC4A3, SLC4A4, SLC4A5, SLC4A7, SLC4A8, SLC4A9, SLC5A1, SLC5A10, SLC5A11, SLC5A12, SLC5A2, SLC5A3, SLC5A4, SLC5A5, SLC5A6, SLC5A7, SLC5A8, SLC5A9, SLC67A1, SLC6A1, SLC6A11, SLC6A12, SLC6A13, SLC6A14, SLC6A15, SLC6A16, SLC6A17, SLC6A18, SLC6A19, SLC6A2, SLC6A20, SLC6A3, SLC6A4, SLC6A5, SLC6A6, SLC6A7, SLC6A8, SLC6A9, SLC7A1, SLC7A10, SLC7A11, SLC7A13, SLC7A14, SLC7A2, SLC7A3, SLC7A4, SLC7A5, SLC7A6, SLC7A6OS, SLC7A7, SLC7A8, SLC7A9, SLC8A1, SLC8A2, SLC8A3, SLC8B1, SLC9A1, SLC9A2, SLC9A3, SLC9A4, SLC9A5, SLC9A6, SLC9A7, SLC9A8, SLC9A9, SLC9C1, SLC9C2
Column: pone.0183689.s002.xlsx-SLC-SYMBOL; pone.0183689.s002.xlsx-SLC-ILMN_GENE; pone.0183689.s002.xlsx-SLC-TargetID

Genes (24): TAF1, TAF10, TAF11, TAF12, TAF13, TAF15, TAF1A, TAF1B, TAF1C, TAF1D, TAF1L, TAF2, TAF3, TAF4, TAF4B, TAF5, TAF5L, TAF6, TAF6L, TAF7, TAF7L, TAF8, TAF9, TAF9B
Column: pone.0183689.s002.xlsx-TAF-SYMBOL; pone.0183689.s002.xlsx-TAF-ILMN_GENE; pone.0183689.s002.xlsx-TAF-TargetID

Genes (229): AGMO, ANO1, ANO2, ANO3, ANO4, ANO9, ARHGAP42, CATSPERD, CDC50A, CDC50B, CEMIP2, CLTRN, CNEP1R1, CNPY2, DRAM2, ELP6, EMC3, EMC4, EMC6, EVA1A, FAABTP, HGSNAT, IGFLR1, LDAF1, LHFPL7, MACO1, NDC1, NEMP1, NEMP2, PACC1, PEDS1, PEDS1-UBE2V1, PGAP6, PIP4P1, PIP4P2, RBM14, RNFT2, RXYLT1, SARAF, SLC35G1, SLC35G2, SLC38A12, SLC68A1, SMIM43, STIMATE, STING1, SYNDIG1, SYNDIG1L, TLCD4, TLCD5, TMEM100, TMEM101, TMEM102, TMEM106A, TMEM106B, TMEM106C, TMEM107, TMEM108, TMEM109, TMEM11, TMEM115, TMEM116, TMEM117, TMEM119, TMEM120A, TMEM120B, TMEM121, TMEM123, TMEM125, TMEM126A, TMEM126B, TMEM127, TMEM128, TMEM129, TMEM130, TMEM131, TMEM132A, TMEM132B, TMEM132C, TMEM132D, TMEM132E, TMEM134, TMEM135, TMEM138, TMEM139, TMEM140, TMEM141, TMEM143, TMEM144, TMEM145, TMEM147, TMEM14A, TMEM14B, TMEM14C, TMEM150A, TMEM150B, TMEM150C, TMEM151A, TMEM151B, TMEM154, TMEM156, TMEM158, TMEM160, TMEM161A, TMEM161B, TMEM163, TMEM164, TMEM165, TMEM167A, TMEM167B, TMEM168, TMEM169, TMEM17, TMEM170A, TMEM170B, TMEM171, TMEM174, TMEM175, TMEM176A, TMEM176B, TMEM177, TMEM178A, TMEM179, TMEM179B, TMEM18, TMEM181, TMEM182, TMEM183A, TMEM184A, TMEM184B, TMEM184C, TMEM185A, TMEM185B, TMEM186, TMEM187, TMEM190, TMEM191B, TMEM191C, TMEM192, TMEM196, TMEM198, TMEM200A, TMEM200B, TMEM200C, TMEM201, TMEM202, TMEM203, TMEM204, TMEM205, TMEM207, TMEM208, TMEM209, TMEM213, TMEM214, TMEM215, TMEM216, TMEM217, TMEM218, TMEM219, TMEM220, TMEM222, TMEM225, TMEM229B, TMEM231, TMEM232, TMEM233, TMEM25, TMEM26, TMEM31, TMEM33, TMEM35A, TMEM37, TMEM38A, TMEM38B, TMEM39A, TMEM39B, TMEM40, TMEM41A, TMEM41B, TMEM42, TMEM43, TMEM44, TMEM45A, TMEM45B, TMEM47, TMEM50A, TMEM50B, TMEM51, TMEM52, TMEM53, TMEM54, TMEM59, TMEM59L, TMEM60, TMEM61, TMEM62, TMEM63A, TMEM63B, TMEM63C, TMEM64, TMEM65, TMEM67, TMEM68, TMEM69, TMEM70, TMEM71, TMEM72, TMEM74, TMEM79, TMEM80, TMEM81, TMEM82, TMEM86A, TMEM86B, TMEM87A, TMEM87B, TMEM88, TMEM89, TMEM8B, TMEM9, TMEM91, TMEM92, TMEM95, TMEM97, TMEM98, TMEM9B, TRAPPC10, VMA12, VMP1
Column: pone.0183689.s002.xlsx-TMEM-SYMBOL; pone.0183689.s002.xlsx-TMEM-ILMN_GENE; pone.0183689.s002.xlsx-TMEM-TargetID

Genes (8): TUBB, TUBB1, TUBB2A, TUBB2B, TUBB3, TUBB4B, TUBB6, TUBB8
Column: pone.0183689.s002.xlsx-TUBB-SYMBOL; pone.0183689.s002.xlsx-TUBB-ILMN_GENE; pone.0183689.s002.xlsx-TUBB-TargetID

Paper: PMC5568409
